Paper: PMC3046386
Gene lists read by software from the paper's tables and supplementary files (Rummagene). Names were converted to human gene symbols, whatever the organism studied; row order is not kept.

Column: v1.xml-Table_2-Gene
Genes (11): TGFBR2, RAF1, FBN1, SOS1, MYH11, ACTA2, KRAS, COL3A1, PTPN11, EFEMP2, LDLR
